Paper: PMC11601205
Source: Rummagene, which extracts columns of genes from supplementary tables. Genes are given as human symbols even where the study used another organism, and not in the table's order.

Column: sciadv.adr2084.nxml-Table_2-Gene; sciadv.adr2084.nxml-Table_3-Gene
Genes (5): CNP RASA3 LIM2 MAP2K2 RUNX3
